Paper: PMC12860717
Source: Rummagene, which extracts columns of genes from supplementary tables. Genes are given as human symbols even where the study used another organism, and not in the table's order.

Column: mmc1.docx-2-Gene
Genes (7): ATP6V0D1, VPS18, NAV3, AXIN2, GAPDH, GRIN2A, SLC13A3
